Gene lists read by software from the paper's tables and supplementary files (Rummagene). Names were converted to human gene symbols, whatever the organism studied; row order is not kept.

Genes (153): BLVRB SYNCRIP PRDX2 SLC4A1 YWHAG SET CP PSMB2 YARS1 SLC25A3 NONO PSMA4 ADCYAP1 SERPIND1 ATP6V1H RPS28 LAMP2 VGF DNM1 HNRNPUL2 ITGB4 GNG2 HSPA1A PSMD2 CTSD TPPP3 APOA4 ACADVL RAB6B HBD DHX9 TXN SCN7A PEA15 HNRNPK RTN1 HMGA1 ATP6V1E1 TYMP TUBB3 S100A11 S100B COL6A2 FTH1 HK1 ARPC4 CRMP1 ACTR3 TAGLN2 PPIA ACOT7 YWHAZ ALDOA COL6A3 SNRPD3 GOT1 DAD1 MAP1B CA1 TSN PHGDH ATP6V1G1 CAT PRKCSH RPL13 DMD ACTR2 ATP6V1A DNM1L TPM3 HSPA9 MAP1A VCP PSMD11 OGDH SERPINC1 PDIA6 TF CAPG STIP1 KCMF1 OTUB1 FERMT2 HNRNPU SLC2A1 NAPA NCAM1 CA2 PRAF2 LDHA POSTN PHB2 RPS16 SOD3 ITGA6 HPX IQGAP1 APOA1 PRDX6 MX1 ME1 CS ANXA3 SPTB TUBB CCT3 DCLK1 VPS35 GDI2 GAP43 MATN2 ARF4 HNRNPM PLG SCG2 DYNC1H1 HBA1 LAMA2 DDAH2 PGM2L1 STX12 COL6A1 NPLOC4 OLA1 EHD2 HSPA8 MVP AP2A1 AGT NUCLEOLIN CLTC NID1 EEF1G NAGK MCAM VDAC2 LAMC1 NES ITIH4 TNC HSPD1 RAB7A CTNND1 NIBAN1 VDAC1 GATM PCSK1N HBB CFI MDH2 PKM ANK2 PDLIM4
Column: MOL2-13-1075-s010.xlsx-Table_2-Unnamed_2
Caption: sample were identified; 167 proteins (18%) were found differentially expressed (P ≤ 0.05) (Table **S5**)  Table S5. List of proteins up‐regulated in invaded nerves compared to non‐invaded nerves. FC: fold change. Two‐tailed student's t‐test  Click here for additional data file

Genes (1613): YWHAE LRPPRC HSBP1 OLA1 GLOD4 USP9X CRYZ ZMPSTE24 TBCB JUP S100A4 EHD1 FEN1 MARCKS CD47 SEC31A GFPT1 GSDMB HNRNPH1 STAT3 CKAP4 RTCB DDB1 RPL8 RPL24 TM9SF3 CMAS TOR1AIP1 ZC3HAV1 CTNND1 CAPN2 EIF5 RASAL1 GRB7 LGALS3 SUN1 GSTK1 ATP6V0D1 NUDC EIF3A EMD NID2 PRPH BOLA2 RARS1 SPRYD4 LMO7 RAB25 PGM1 PPP4R1 TMOD3 FAM120A ESYT2 MYO1C PCDH1 PCSK1N TPP1 TXNDC17 SKP1 BCAP31 RAB3GAP2 IDH1 UBA2 CPT1A CTBP2 SUCLA2 PARP1 MPST NAPG ACADVL NDUFB4 SET SRPRB NECTIN2 CNP CDC37 NUP155 A2M LMAN1 CHDH IDH3A HSPD1 SLC25A1 ARHGEF16 UBE2M AP1G1 CARHSP1 QPRT FBL OGN PLCB3 INF2 OAS3 CUL3 MGST2 LRPAP1 PSMB4 DBNL CTSE ARHGEF1 RAN PMPCB DPYSL2 LNPEP AFG3L2 ARHGDIB RELA TUFM GART PDLIM3 UBE2L3 PERP CCT8 RPL18A SSH3 RTRAF VDAC1 COL28A1 PSMD6 PPA1 ACAD9 NOP2 CCAR2 PCBD1 TPD52 ANXA13 HADH RPS25 LRRC59 DHX9 PRDX6 EIF4G1 RPL7 MYG1 PHB2 LARS1 EIF3E CAPRIN1 POSTN DSG2 SUPT6H ECHS1 IFI16 BLVRA GMFB MTCH2 ARPC4 PRXL2A TP53I3 PARP4 FGG EIF2AK2 CDC73 SLC12A2 HNRNPAB NRDC PSMB2 CAPZA2 H6PD GMPS TAGLN TXNDC5 PRMT5 ADD3 XRCC6 PYCR1 VAT1 CAPG LAMB3 CSE1L IPO5 CNOT12 ACAA2 LAMA3 SSR4 SRSF9 NDUFS1 ERP44 HNRNPUL1 ITGB6 OTUB1 RALY CTSD HEATR5A NDUFA6 VAPB TWF2 SPTBN1 ERAP1 CCT3 AGFG1 SCFD1 DAZAP1 AGR3 CRYAB FAM162A COLGALT1 AKR1B10 ABCF3 CBR3 ACBD5 COL5A2 HNRNPK APEX1 NUCLEOLIN SERPINA3 PDHX GET3 TRIP10 NUP160 CYB5A CYRIB LAMA5 TGOLN2 UBTF FH KRT18 VASP PKM SETX SNRPA1 RCN1 CD44 DNM1L U2AF2 CGN PSMA4 SLC25A3 HEBP2 GCA GANAB SERPINA1 TOLLIP ASL LYZ TKFC IFI44 FGB S100A8 LUC7L3 DPP3 ACTN4 SLC25A5 GATD3 DOCK9 COL1A2 GPT NUP93 RPS2 HRG CPSF2 PLEKHA6 CLIC1 TMED9 AEBP1 WFS1 UGT1A10 TTR PML HABP2 DHRS7 RAD23B COX6C HADHB EIF3I SERPINB5 PAFAH1B2 SPR UPF1 CCT6A MACROH2A2 VIM QSOX1 CDC42 HMGCS2 PDLIM4 PRKRA PTPN6 EIF5B OLFM4 UBA1 DNM2 CALD1 DLAT ITGA3 RPS15A MAP4 EIF3C RAB27B RPS21 TJP1 CCT7 SF1 MCU PSMD3 HNRNPA3 PHYHD1 UQCRFS1 ANXA4 DYNC1LI2 HEBP1 RPL13 CAP1 HNRNPM ATP6V1G1 TXNL1 RPL31 IMPDH2 AASDHPPT SERBP1 FLNA ATP5F1A ARF4 RANBP2 RAB3D C19orf33 REEP6 UBXN1 ATP1B1 SYNE2 GCG LUC7L2 MYO18A ITIH4 PUF60 RPN2 FASN DBI DNAJC28 SQOR CANX CAST PSMD2 PUS1 BAG6 TES FLNB AMBP LYPLA2 ATP6V1B2 STX4 CRYL1 CD2AP TPM1 LMNA PHGDH OGFR ARCN1 ETFA CALM1 KIF5B APPL2 H4C1 MAOA BAX GFM1 TIMP3 CCT4 NIBAN2 LMNB1 BCAS1 RPRD1B FSCN1 PSMD8 PSMB3 EIF3M PDLIM2 EPS8L3 PCK2 NUMA1 PSMD5 XDH JCHAIN TANC2 TOP2B AKAP13 TUBB6 PDIA6 PKP1 LAMC1 RPS16 TMED2 LAMA2 PPP1R13L PREP SEC24C TMX1 MANF PSMD13 ERLIN2 HSP90AB1 DIAPH1 RPL4 PDIA5 ENO2 TPI1 PSPC1 HARS1 NDUFS3 MLPH CLMN PRKCSH NSF NDUFS2 SEC23A RPS12 HKDC1 NUDT4 NEFL HSP90B1 PABPN1 TMEM43 CDH1 TIMM44 ABCC3 SRSF2 SUMF2 C1orf116 CMPK2 ALDOA FAH TARS1 TRIM25 ATP6V1E1 HUWE1 RAB7A S100A6 ALDH9A1 GPI RO60 TEP1 TIMP1 TAP1 GSTT1 ARPC1B CYB5B ARHGEF10L GDI1 ATP5PB ZNF185 PSMC6 AK1 RAB5B FUBP3 PPIH IQGAP2 GRIPAP1 RPS3A SURF4 VAMP8 ADAM10 CDH3 DDX6 MTHFD1 ALDH1B1 SRSF11 GMPPB RPS3 ALDOC LRRC47 TBCA CLPTM1 TOMM7 SBDS CEACAM5 HSP90AA1 NAMPT NANS NOP58 PAICS PAPSS1 PLOD3 PAPSS2 NDUFS5 PTPA CP MTA2 RBP1 CYC1 COX7A2 PBLD CS DARS2 POF1B CRAT NOL3 PNPLA6 AK3 HACD3 ALDH16A1 XPO7 ERP29 EIF2S1 ACAT1 ATP6V1A NIPSNAP1 DCTPP1 ADD1 PTPN1 PFKL ERO1A NT5C2 ABI1 ACTR2 TPM4 CNN3 ALYREF CKMT1A ARL3 HPRT1 RPL23A BSG IPO7 SOD2 EIF3H GOT2 UCHL1 RBM14 RPL5 ABCE1 NME1 ILF2 CAPN1 HP1BP3 HS1BP3 SMU1 RPS6 TMPO CYB5R1 PLS3 PGM2L1 PSMD11 KMT2C NSFL1C SYNGR2 LDLR EPB41L1 MCM4 EIF3D COX5B CLINT1 DCXR GPX1 SPTAN1 INPP4B IMMT OXSR1 FKBP3 PPP1R7 GBP2 RBM8A MYOF RIC8A COPG2 HNRNPD GLO1 FERMT3 PDLIM1 VPS29 TPR B2M PTGR1 SYNE1 APOB ABCD3 TMED4 PSMD14 RNH1 CSDE1 PAFAH1B3 HNRNPH3 SAMHD1 AKR1A1 PRKAR2A DMBT1 CAPZA1 PCNA CNOT9 SLC35B2 FNTA REG4 RPS14 COL14A1 ERGIC1 NCSTN CBR1 GSS PRXL2B RCN2 ACTR3 IDH2 GFAP ABLIM1 AP1B1 SEC61B PSMC5 EEF2 UFM1 FAM3D RPL18 YWHAQ AKR7A3 EIF3K DBN1 CDK5RAP3 MLEC ETFB PEF1 RPS24 TUBB HNRNPUL2 APOE ATP5F1C MAT2A AP2B1 ECHDC1 TM9SF2 ACBD3 NIT1 TBC1D20 EMILIN1 CHCHD3 SF3B3 NDUFB10 PON2 TJP2 HAGH MUC13 JPT1 SUCLG2 ALDH3A2 P4HB SULT1B1 TCP1 DCD CCT5 PACSIN2 NDUFA12 SF3B6 RPL27A EML4 ALOX5 LAMTOR5 GIPC1 GCN1 VILL AHNAK KLC4 NUP205 PSAP CDC42BPB RPL6 ATG3 GLRX3 COX5A S100A9 SART3 S100A11 YKT6 FIS1 ADAR ITPA TMEM165 TSG101 CKB TPD52L2 STARD10 GSTO1 RPL22 SRRT TKT EIF3L HNRNPL LGALS3BP BAIAP2L1 EHHADH CHD7 TACSTD2 DCPS PMVK SNTB1 GNA13 NACA ARPC5 RMDN3 MYLK SPTBN2 CCS SERPINB4 STAT1 ABHD11 RPS28 NAP1L4 SRPK1 DLD PGD LPP ECPAS XPNPEP1 S100A13 ECH1 WASL AHCYL2 ANXA7 POR HBB PBXIP1 GALNT3 TAGLN2 HIBCH GSTM3 AK4 SCARB2 MIEN1 H1-0 LAMP1 DTYMK APMAP DYNC1H1 NDRG1 IFI35 ACADM ACTN1 TSN UBE2K TIMM13 NEDD8 DDAH2 TFRC PPIB GBF1 PLEC DHRS1 FXR1 HSPA5 FABP5 ARL6IP5 KHSRP UNC45A CTNNB1 COG3 IQGAP1 HSPE1 PRDX1 PPCS ATP2A3 HNRNPF HSPG2 HSDL2 BANF1 HNRNPA0 PSMB8 MDH1 BLVRB NSUN2 DERA PSMC4 GSTP1 ARPC2 PITPNB ATL2 SERPINB9 RPS4X LAMB2 AGR2 AAMDC NOP56 PYM1 SCRIB DPYSL3 CEACAM6 RAB18 PCBP1 PARP9 ECM1 AP2A1 HBA1 GOLGB1 DUT TMEM205 USO1 VTN PMM2 STAU1 NAPRT HPX SF3A1 TXLNA CYCS FTL DARS1 PRDX5 LONP1 IARS2 TSTD1 DNPH1 CAD B3GNT3 LAMTOR1 SH3BGRL BPHL DUSP23 DDAH1 NCLN SFXN1 ITGB4 SLC2A1 IFIT1 ALDH3A1 CCDC6 SH3BP1 ST6GALNAC1 ITGB1 RPL12 STAT2 RUVBL2 ISG15 CLTA MYH14 HYOU1 ANXA6 ELN PSMC2 SMC1A YWHAZ PSMD12 STIM1 DAD1 OSTF1 ITIH2 NEFH HNRNPDL SNRNP200 HMOX2 COPB2 RPA1 TRIM28 RPL19 NECAP2 FBLN1 USP14 ACAA1 PGM2 ADIRF COPG1 LUM MGST3 MRPL12 ALDH1A1 TPMT LAMA4 SNCG HMGB2 PSMC3 EPS8L2 BPNT1 KCNS1 SYNCRIP EIF4A2 ACY1 BDH2 NAA38 MIF YARS1 HSD17B11 RAB14 HBD ATP5PD PGLS LYPLAL1 NUCB1 THRAP3 ISOC1 TCOF1 CYP51A1 SF3B2 DNAH1 DSTN TTC38 GLG1 MCM3 EFHD2 RPS8 MARCKSL1 LRBA PKP2 HSD17B2 WDR1 ACSL5 BKGD ACTR1B RPL27 CLTC API5 TXNRD1 HSPH1 OGDH IRGQ LAMC2 USP5 COL4A2 CCDC47 NCEH1 RPSA TSPAN8 IMPA2 SHMT2 TPM3 NQO1 MOGS MEMO1 SH3BGRL3 FARSB RPS9 MISP HSPA1A APOA1 GFUS NUCKS1 CCDC124 NNMT PPA2 NDUFA9 PRDX3 PRPF4 GDA CLPP ACAT2 MTDH MAGT1 HDHD3 APOA4 TIMM50 MPO PYGB SUPT16H CDH17 FDXR KTN1 DECR1 CTNNA1 VPS26A SSRP1 RTCA RPS11 RSL1D1 UQCRB TRIM21 WDR17 CLIP2 EIF3B CNDP2 G3BP1 VPS37B PAXX BID ATP5PO ATG2B NIF3L1 ATIC BASP1 HK3 RCC2 FLII RPS7 PCYOX1 ASAH1 ANP32A PGAM5 PSME1 ESD CORO1A RPL15 VWA1 DNAJB11 HDGF TYMP MYO5C MYL6 MBOAT7 AHNAK2 PTGIS ITGAV FGA RACK1 AGRN TRAP1 MYO6 GDI2 ACADS VWA5A SULT1C2 PRDX2 ARF6 PGK1 MUC5B SERPINH1 GOLM1 PLS1 EIF3F PSMB6 IARS1 PSMA5 TLN1 PARVA TGM2 ACO2 NAGK S100B CNN1 RANGAP1 AK2 PSMA2 CSRP1 PPL SNAP23 CARS1 COX4I1 ARHGDIA AP2A2 ATP5F1D HNRNPU ZYX PFDN5 TNC H1-10 PHB1 RPL10A LASP1 CORO1B STX18 SF3A3 EEF1D NHERF1 ACOX1 ABHD14B EPS8 ALDH7A1 RTN3 LETM1 ATP2A2 PIGR SARNP ITGA2 YBX1 NPEPPS INTS14 IST1 ALDH18A1 CFB ERMP1 FAM107B MVP MTAP SUGT1 DLST PSMB1 HEXA HIP1R HEXB RPL35A MYH11 SRM MAP1S SERPINB3 DTX3L ZPR1 KIF13B COL1A1 COPA ANXA5 CTPS1 GHDC NNT DDX50 CFL1 SND1 EPRS1 SNRPD1 ERBB2 UBQLN2 PDCD6 ENO1 ADRM1 MOCOS TM9SF4 ATL3 TUBB3 PALLD FARSA MAPK1 ITGA6 CAMK2D COPZ1 STT3B MX1 AP1G2 OPA1 GAN PARK7 FKBP10 PEBP1 ALAD NELFB TOMM70 MYO1E ARL1 PCMT1 CDHR2 PCBP2 TF DCTN1 LGALS1 VPS35 RTN4 HNMT DPP7 ECI1 LAMB1 EIF4A1 COTL1 EML2 PPP1R1B UCHL3 FAM3C ALDH4A1 PGRMC2 COL6A3 LAMTOR3 CD74 CSNK2A1 ACP1 APCS PLBD1 SRP68 CPD PTER AKR7A2 CMPK1 SLC25A13 PSMB9 PEPD ARPC5L CALU PDIA3 COPB1 VCP LRRFIP1 RPS19 SNRNP70 SNX12 TSNAX NFKB2 RECQL MRPS34 STAT6 CES1 MYO7B EIF2A TALDO1 ITIH1 AP2M1 DDX42 LCN2 DRAP1 DHX15 APOL1 STT3A MACROH2A1 TMED10 LXN NPLOC4 HNRNPC PEA15 CLTB PDXK NCKAP1 MAGEE1 HSPA9 MUC4 TK2 G3BP2 EFTUD2 MYL9 EIF4B YWHAG PRELP ARFIP1 PSMC1 LMNB2 PPID GSR OAS2 TRADD TESC NAP1L1 ACSL1 RPLP2 UQCRC2 XPO5 FBP1 CATSPERD TMED7 CA2 SLC16A3 MESD MCM7 TTLL12 CPSF6 NDUFA13 RPS20 CNN2 VSIG8 RPL14 SEC23B YWHAB PNP EVPL BGN RCC1 DDOST RPL13A HDLBP GAPDH ANXA3 LLGL2 STOML2 LAMP2 AP1S1 MUC5AC ACOT7 EEF1B2 EIF4A3 RNPEP WASF2 FTH1 C3 COASY GLTP VBP1 GNL1 SLK TXN SELENBP1 CAB39 PPP2R1A HSPA2 AP1M2 VIL1 EHD4 ELAVL1 DDX21 LAP3 MYO1D ITPRID2 AGPS UBA6 COL12A1 SLC25A24 FAHD1 FBN1 EPPK1 CAPS AGL RER1 PIP4K2C SDF4 ACLY TJP3 NDUFV2 COL6A1 CAPZB HADHA FLOT1 DDX1 PSMA1 FN1 HK1 CTSG UGDH THEM6 DGKA SON RPS23 LTF CAT ACO1 SNRPD2 S100A10 SCP2 ACOT9 PTBP1 GNG12 LCP1 RRBP1 COPE MSN PSMA6 DERL1 P4HA1 GALE RAB10 SORD AHCY RIGI NT5C MPRIP CAND1 KYNU HSD17B12 ANP32E RPL7A SRSF1 NPM1 G6PD EWSR1 STIP1 EEF1G NAPA TARDBP IVD ERG28 STX7 HSD17B4 LEMD2 APRT HNRNPH2 CRABP2 CCDC50 PDXDC1 CRACR2B SERPING1 CTSH COXFA4L3 PRRC1 SUB1 CTSS PFKP ABRACL CALR RPL11 RANBP1 MATR3 NPEPL1 TECR PDCD6IP FKBP4 CPA1 OPLAH CYB5R3 HPGD PKP3 LDHB HSD17B10 AP3D1 SFN AIMP1 RAD23A RAB5C LGALS4 APOL2 TOM1 MECP2 CHMP4B DSP PRKAA1 ITPR3 ADSS2 S100A16 VPS4B PPIA KCTD12 PICALM ACIN1 TST EPS8L1 CTSB EIF2S2 CHGA PEX19 SMC3 SF3B1 EIF3G SYTL4 LIMA1 GATM DPM1 CA1 DUOX2 ILK SERPINB1 PDHB MAOB DDX60 COL18A1 PA2G4 GPX2 UQCRC1 DDX17 ANXA11 SEC11A ORM1 HNRNPR C1QBP LAD1 C5 SRP72 PSMB5 TOMM22 HMGA1 SDCBP2 SCCPDH FUBP1 RAB21 TAP2 MYH9 SERPINB6 TIMCC LDHA KARS1 ADH5 GALM PRPF8 HSPA8 CPT2 DPP4 MAT2B MCM2 NUP188 HSPA4 GPD2 PYCARD MAPK3 PSMF1 AIFM1 BUB3 HNRNPA2B1 PPP1CA SNX1 SACK1H CLU ENOPH1 ARHGAP1 PNN SRSF7 MYH10 SAR1A NUDT21 CYP2S1 AMPD2 LTA4H VDAC2 DDX5 GMDS SSBP1 CAPNS1 MVD SFXN3 DNPEP POLR2H RPS13 DPY30 SLC27A1 DCTN2 GOT1 PFN1 ABCF1 DNAJB1 HIBADH ETHE1 ANXA1 SSR1 ALDH2 XRCC5 SUN2 SRI PDLIM5 APEH CBX3 RPL3 S100A14 VCL RPL9 TSPO MDH2 ASPH HDHD5 DIABLO SLC25A4 TNFAIP2 SFPQ ANXA10 RNASET2 CPNE1 SSB CCT2 COMT SEC22B FLOT2 HSPB1 SNRPD3 SRSF5 ABAT UGP2 PRDX4 CNOT1 TCIRG1 TMX4 MT-CO2 PDAP1 XPO1 PDCD10 PDIA4 CPSF7 PFKM NES CSTB NID1 PGRMC1 NAT1 ERAP2 SP1 SCRN1 STX12 TUBA4A TWF1 ILF3 PRTN3 NDUFV1 LGALS9 ESYT1 STXBP2 RBM39 NONO KPNB1 MGAT3 COL6A2 SRP9 EPS15L1 ARF5 RDH11 SLC44A2 RUVBL1 LPCAT2 DSC2 CTSZ GTF2I YWHAH NASP ATP1A1 NARS1 FCGBP RPL38 PTMA PSME3 EPHX1 H1-5 TNPO1 EZR AARS1 S100P CLIC3 PLIN3 PSME2 SYNJ2BP CD82 CPNE3 CTNNBL1 RPS18 LSR EIF6 SARS2 IRF2BP2 SORBS2 RPN1 ETF1 SPCS2 CNPY2 VARS1 CASP6 SH3GLB1 GSTM4 LMAN2 ASS1 PDLIM7 EXOC4 TNS1 CHGB NME3 TRIM29 VCAN FDPS TINAGL1 ATP5F1B KHDRBS1 STOM UGGT1 PRKDC TMEM63A SDHA DDRGK1 DYNC1I2 TGFBI DNAJA2 EIF4G2 ALDH5A1 NIT2 ATP6V1H SLC25A11 FLAD1 CTTN MUC1 PPP1R12A
Column: MOL2-13-1075-s007.xlsx-Sheet2-Unnamed_2
Caption: A total of 1628 nonredundant proteins were identified (Table **S2**)  Table S2. List of 1,628 non‐redundant proteins identified in cancer invading the nerves (PNI 1‐5) and non‐invading cancer (non‐PNI 1‐5)  Click here for additional data file

Genes (57): HBA1 CTSD ATP6V1E1 ANK2 POSTN PCSK1N KCMF1 RTN1 CA2 SLC2A1 NPLOC4 STX12 GNG2 HNRNPUL2 ATP6V1G1 CFI ACOT7 APOA4 GOT1 PLG HMGA1 EHD2 OLA1 CAPG ATP6V1H ADCYAP1 HBD VDAC1 YARS1 NES VDAC2 ME1 HPX APOA1 TNC PSMD11 HBB DCLK1 SPTB MX1 TSN SLC25A3 SLC4A1 VAT1L CTNND1 SOD3 HSD17B4 CP DAD1 TYMP SERPIND1 CA1 NAPA SCN7A GAP43 GATM CAT
Column: MOL2-13-1075.nxml--Gene_name
Caption: A total of **1**  List of proteins differentially regulated in invaded nerves compared to noninvaded nerves (two‐tailed Student's t‐test, P < 0.05 and FC > 2.0). The mean of peak intensity values from five samples is shown. IN: invaded nerves, NIN: noninvaded nerves, and FC, fold changeHSD17B4PSMD11GATMAPOA1CATGNG2SLC2A1CTSDNPLOC4YARSNESSCG2TYMPSOD3SLC25A3HBBIGHG1VDAC1SLC4A1VGFTNCSPTBVAT1LVDAC2PCSK1NNAPAANK2ATP6V1E1DCLK1APOA4ATP6V1HHBDCA2OLA1HBA1DAD1POSTNIGKCGOT1CA1CPHPXHMGA1TSNME1RTN1GAP43ATP6V1G1ACOT7EHD2PLGCFICTNND1HNRNPUL2MX1CAPGSCN7ASTX12KCMF1SERPIND1ADCYAP1

Genes (31): TXLNA FBLN1 ANXA4 TXNL1 PSMB2 ARPC1B AP2A2 MYH11 U2AF2 LAMC1 VWA1 EIF6 FLNA TUBB3 VDAC2 TPM1 RPS18 MGST3 MYL6 CSRP1 TOLLIP LAMA4 RPL31 NID1 TGFBI LAMB1 VPS26A NME3 ARPC2 DBNL TAGLN
Column: MOL2-13-1075-s008.xlsx-Table_1-Unnamed_2
Caption: (1092–1258 per sample). Only 31 proteins (1.9%) were differentially expressed (P ≤ 0.05) (Table **S3**)  Table S3. List of differentially expressed proteins in invasive and non‐invasive cancer. PNI: invasive cancer in the nerves, non‐PNI cancer not invading nerves. FC: fold change. Two‐tailed student's t‐test  Click here for additional data file

Genes (912): TBCB PXDN HSPA5 EEF1D PDLIM5 DNM1 OSTF1 SNCG FBLN1 VIM FLNB VWA1 UBXN1 ACTN1 MYH9 AVIL CLTB C1orf198 ITIH2 GCG S100P HP1BP3 CADM2 ARF4 ADD1 OLFM4 CRMP1 ATP6V0A1 PARP1 EIF3C TUBB GAPDH MAOA SYT11 DAG1 GNAQ KCMF1 OXCT1 GET3 USP5 PGK1 GC TGM3 PCBP1 AGRN FLNA MTCH2 TPM1 POF1B C5 KHSRP TPP1 HNRNPU AKR7A2 TXNL1 DDB1 LDHB COL28A1 HSPA12A SKP1 UCHL1 COX4I1 ACAT1 ATP6V1B2 PPP1R7 AIP SYNCRIP CNDP2 ADIRF PPP1R12A DDC PLS3 RAB7A GSTO1 LGALS7 INA OFD1 NAPA ILK LAMB1 SNAP25 PRAF2 PRDX2 SPTB FERMT3 MAP1B CCT7 PSMC2 EPHX1 CBR1 DLST GANAB ATIC PSMB7 UBE2L3 CAP1 TNC MVP PFKP GDI2 PDLIM7 SCFD1 GTF3C1 SCG2 CAVIN1 LTF CAPS PLP1 CARS1 ENO1 HADHA EIF3F ARHGAP1 ELN SNX3 PLG CPPED1 IQGAP1 LMNA F2 TSPAN15 MAPT ATP6V1G1 PCMT1 NPY PLTP ANXA4 TALDO1 CSTA COL18A1 PRDX6 CNP EIF2S1 SERPINF1 RAB10 ITIH5 FIS1 FASN RACK1 APOA4 LMNB1 HPRT1 CD9 HSPD1 DYNC1I2 AHCY PLD3 ADH5 TUBB6 NIBAN2 CLTA AP2B1 GSR KLC3 RPN2 VIP LAMA5 HLA-DRB3 PRKAR1A VAT1L CDS2 LAMP2 YWHAE ITGB1 PCYOX1 STMN1 CRYAB JUP ANP32A HSPG2 UTRN ARF5 MYL9 SNRPD2 CRYL1 PSMC3 AHNAK COPA ECHS1 NSF CSPG4 SMCO2 GPI TMOD2 NONO BCAM KPNB1 MYL6 MFGE8 TLN1 RPS4X HDLBP RPL27A DHX15 TINAGL1 MYH14 TXNDC5 SYNGR3 PGM2 SLC25A3 CAST L1CAM CKAP4 NEFM TBCA MECP2 PRDX3 HYOU1 GOT2 MDH1 TRIM28 CLTC PYCARD ANXA3 DPYSL3 TAGLN TOLLIP NPM1 SERPINH1 SNTB1 DNM1L CAB39 ITIH1 CLU FGA CALD1 EPB41L3 S100A11 H1-5 PML FKBP4 SMU1 TKT S100B DDAH1 ITGAV CSTB PRTN3 PDHB SYCP1 CAT PSME1 RPS10 DDAH2 NDUFV1 GOT1 HSP90AA1 MAPK1 CAPN2 CALM1 CAND1 PEA15 MCAM SLC4A1 VDAC1 EHD2 SYNM SH3BGRL3 RPN1 CDC42 LGALS1 PRELP CTTN CADM4 APMAP SURF4 TXN S100A9 DYNC1LI2 CYB5R2 ALDH9A1 DDOST RUVBL2 APOD SPG11 KANK2 STXBP1 SET FBLN2 ACTR1A HBA1 PDAP1 ALDOA CHGA TNS3 ATP5PO ATL1 RSU1 PSMD13 PHB1 DAD1 NAGK TPM4 SFPQ CNN3 RAB18 PAICS GNAO1 PEBP1 NUCLEOLIN GFAP A2M STX1A TMEM43 FNTA ACTR2 GAP43 CFH DPYSL5 MSN ME2 TPI1 FSCN1 LPP PSMD5 COL5A2 ORM1 AEBP1 APOE ACP1 ATL3 DPYSL4 ATP5F1D ANK2 SF3B3 VCP TUBB3 SLC2A1 C3 SERPINA1 ITIH4 WASF2 SLC25A24 MTAP HSDL2 P4HB CLIC1 HSD17B10 VWF DARS1 DCTN1 LYZ ILF2 HSPA4 FARSA DCTN2 RDX CHGB PLEC NHERF1 PPIA YWHAQ DNAJC28 PDIA4 HNRNPUL2 CRYZ RUFY3 TPD52L2 GSTT1 SPTBN1 CTNNA1 CAPG PITHD1 APEX1 RPS3 SNRPD3 CCT6A ADD2 CCT8 PAFAH1B2 NEFH MAPRE3 COL3A1 CCT3 SCN7A ALDOC ANXA5 FABP3 GMFB LBP COPG1 H1-0 TPM3 MT-CO2 NPLOC4 PTX3 PDHA1 ARHGDIB FGG CSRP1 SERPINA3 CD14 FCGBP AKR1B1 ANXA7 YWHAH ACTN4 COPB1 ABHD14B TMX4 PSMB3 GATM C4BPA SCRN1 ATP6V1H RPL18 RPL24 EIF3B BASP1 COPB2 PPP1CA DSTN ARCN1 SERPINC1 ARL6IP5 KNG1 RPL22 APOA1 LAMB2 PSMC4 VDAC2 NPEPPS HNRNPDL RPS28 COL6A1 MAPK3 CBR3 RO60 SFXN3 TCP1 F13A1 YWHAB NID1 ITM2B EIF4G1 CYB5R1 VPS35 FTH1 LDHA TTR CNN1 THY1 MACROH2A1 AP2A1 SRI MAP6 LCP1 TAGLN2 ASL H1-4 S100A10 RPL13 MYO1C GSTP1 HNRNPD RPL27 GPC1 CTSD DBN1 LMOD1 CORO1C FTL CEND1 ARG1 RTN4 PURA GSTM3 NUP210L CFB NCKAP1 CACNA2D1 CS ABCA8 TIMP3 MAOB HNRNPA3 RPL31 ATP6V1E1 ETFB AGT SPTAN1 GNG2 YWHAG SERPINB6 PSMD12 CTSB PRKDC TUBB4A HMGA1 TNXB PMVK UBA1 STIP1 CKMT1A LTA4H ARL3 PGLS NID2 ESD PFN1 MX1 MTDH SAMHD1 MYOF AMBP MARCKS DES UGGT1 UQCRC2 ILF3 ACADVL HNRNPA2B1 SUN2 HBD MATN2 PSMD11 CMPK1 PSMC1 CCT5 FBN1 TGFBI XPO1 COL1A2 CP CD47 OGDH ATP2A2 CADM3 IDH3A SOD3 VCL CAV1 GBP1 RAP1GDS1 FERMT2 HSP90AB1 LASP1 RPL7 STOM NEFL SNX1 GPX1 PKM CALB2 GNG12 PMP2 CORO1B EGFL8 RPS20 COL4A2 SEC22B CHL1 NDUFS1 CALML5 TUBA4A STMN2 ADD3 SORBS2 ALDH2 SERPING1 PGRMC1 DNAJB11 LXN AGR2 CKB TGM2 PSMF1 NES SCCPDH ITGA6 GNA13 FGB PCSK1N DSC1 ASPA CD44 OLA1 COPS3 HSPA1A LGALS3BP PRKCSH CLIC4 LAMA1 RHOG TSN DIAPH1 PABPN1 APOC3 COL15A1 APOA2 SLC25A11 ITGA2 MYO5A ERP44 INF2 CRIP2 SEC23A KRT18 STX12 ARPC4 PHB2 CFL1 SLMAP EMILIN1 HNRNPAB FN1 SOD2 CAVIN3 IMMT HNRNPR OGN PARK7 RAB6B PAFAH1B1 GSTK1 DST DMD PRPH CPNE1 EPDR1 PSMA4 FBP1 ANXA1 ALDH3A2 NUMA1 PEPD CYB5R3 TNPO1 PPP2R1A NDRG4 HSPB6 TUFM HSD17B4 A1BG ORM2 ENO2 NDUFS2 CPNE3 CTSZ HNRNPK SLC44A2 AKR1A1 S100A7 AK3 XRCC5 PSMB2 PSMD2 THBS2 CTNND1 HK1 DCN H4C1 S100A4 COL6A3 SCARB2 ACOT7 WDR1 SRSF1 CCT4 RPS7 MAP1A VGF TOM1 YARS1 RPS16 ATP1A1 VCAN CA1 NIBAN1 PARVA MATR3 EPB41L2 S100A6 TNS1 ANK3 DCD DPYSL2 ALDH1A1 CDH19 LAMA2 TGFB1I1 IPO5 APOB NUCB1 ENDOD1 HSPA8 NDRG1 AIF1 FH VTN VBP1 HSP90B1 XRCC6 PDIA3 CAPZA1 LAP3 PRDX5 FABP1 H6PD PDCD5 HNRNPL MPZ BGN PLIN3 RPSA PGM5 KIF21A BIN1 CD74 PHGDH AHNAK2 AOC3 PICALM UBA6 PTPA PDCD6IP SH3BGRL ADAM10 NAP1L1 RPL6 CORO2B IDH1 BLVRB POSTN TPPP3 SFN SLC25A4 LUM PDIA6 PNP DHX9 LGALS3 ACLY HSPB1 ALDH1A3 S100A8 CANX ALDH1B1 EHD4 ME1 CNTN1 RPS6 RAB14 DDX17 GLS TH SELENBP1 FARSB PPIB LRG1 ARHGEF2 CAPNS1 ECI1 PGD HADHB ERLIN2 FBXO2 GNAI3 RNH1 RTRAF NPTN HLA-DRA LAMC1 PGM2L1 GDI1 ATP6V0D1 KIF2A COL6A2 ETFA HRG RTN1 TLN2 EEF1G PLEKHO2 DSG1 CPA3 ACTR3 ITGB4 HSPE1 ZYX PSME2 DBH MUC5AC FHL1 KCTD12 DYNC1H1 ATP5F1B ITGB8 HADH SUCLG2 STX7 ATP5F1A LMNB2 APCS NME1 ACO2 EMILIN3 PRX VAT1 AK1 CALU PGM1 CCT2 MYH11 HPX MBP COL1A1 MYLK ABAT DPP7 PFKM EEF2 AKAP12 QDPR AP2M1 PDCD6 PALLD G6PD PYGB RAN COL12A1 TXNRD1 COL21A1 COX7A2 DLD MGST3 WARS1 EZR CA2 APRT CSE1L CFI NSFL1C OLFML1 CAPN1 ADCYAP1 CAPZA2 ATP1B1 DNM3 PALM OTUB1 PFKL SERPINB1 RTN3 OXSR1 TAGLN3 SQOR DSP SORBS1 ARPC5 IQGAP2 AARS1 NCAM1 EPPK1 PKP1 RPS18 DCLK1 PRKAR2A CTSG UQCRC1 FABP5 ATP5F1C SUGT1 YWHAZ RPLP2 DNAJB1 RPS25 LAMA4 COL14A1 APOL2 ANXA6 TF HNRNPM COL8A1 HBB PRPF8 ATP6V1A ANXA11 COTL1 PDLIM4 ATP13A1 PRDX1 GRHPR RRBP1 MTHFD1 PSMB1 SRM DDX5 RBP1 ACAT2 SMTN CALR FLOT1 TIMP1 NEDD4L MYH10 RPS9 MAGEE1 ARHGDIA MAP4 HSPA9 FLNC CTNNB1 DYSF MDH2 SERPIND1 GALK1 GLO1 TYMP ACAA2 ESYT1 S100Z
Column: MOL2-13-1075-s009.xlsx-Sheet2-Unnamed_2
Caption: from the same five PDAC cases resulted in identification of 923 unique proteins (Table **S4**)  Table S4. List of 923 non‐redundant proteins identified in invaded (IN 1‐5) and non‐invaded (NIN 1‐5) nerves  Click here for additional data file

Paper: PMC6487729
